Paper: PMC9538974 (part 2 of 7)
Gene lists read by software from the paper's tables and supplementary files (Rummagene). Names were converted to human gene symbols, whatever the organism studied; row order is not kept.

Column: JCB_202111137_TableS3.xlsx-AD16_EX527_Down_genes_GO_BP-Unnamed_95
Genes (17): BOC CTHRC1 CTSC ENC1 FAIM GLI2 HSP90B1 IRX3 LIPE NAB2 PIK3R3 ROM1 STEAP1 SUOX TNFAIP6 TXNIP UCHL1

Column: JCB_202111137_TableS3.xlsx-AD16_EX527_Down_genes_GO_BP-Unnamed_96
Genes (18): ADGRB1 BTG2 CYB5A GMNN GPX7 HECW2 IGFBP6 IRX3 PITX2 PKDCC PON2 S100A10 SDC1 SEMA7A TANK TCTA TIMP4 VEGFA

Column: JCB_202111137_TableS3.xlsx-AD16_EX527_Down_genes_GO_BP-Unnamed_97
Genes (17): CLU COXFA4 CSPG4 DNAJB9 EMX2 FHL1 FKBP1A GLI2 MTARC1 PIK3R3 PLAU PPARGC1B RFLNA SEMA3G SERPINB8 SHOX2 THBS3

Column: JCB_202111137_TableS3.xlsx-AD16_EX527_Down_genes_GO_BP-Unnamed_98
Genes (17): ADGRB1 ANGPT4 ATP6AP2 BBS4 EFEMP1 GPR173 GYG2 HPD LRIG3 LRP4 MYPN NFATC2 P3H1 PIK3IP1 PNKD SDC1 WNK4

Column: JCB_202111137_TableS3.xlsx-AD16_EX527_Down_genes_GO_BP-Unnamed_99
Genes (17): AAMP ALPL ALX4 BCKDHB CTSC DIO3 EPB41L4B GPD1L ITIH1 JUNB KREMEN1 NFATC2 PIK3IP1 S1PR1 SDHD TCTN1 TWIST2

Column: JCB_202111137_TableS3.xlsx-AD16_EX527_Down_genes_GO_BP-Unnamed_100
Genes (17): ATP1A2 C6 CORIN EFNA1 GPD1L HPSE ITIH5 LAMTOR5 LIMCH1 P4HA3 PNP PRXL2A RASSF2 S1PR1 TCTA TCTN1 TM4SF1

Column: JCB_202111137_TableS3.xlsx-AD16_EX527_Down_genes_GO_BP-Unnamed_101
Genes (14): CD99 DHRS1 FAIM H4C8 HS6ST1 HSP90B1 OGN OMD PLA2G2A PRDX6 RHBDD3 THY1 TRH VEGFD

Column: JCB_202111137_TableS3.xlsx-AD16_EX527_Down_genes_GO_BP-Unnamed_102
Genes (14): CFD CHMP5 CYB561A3 DNAJC15 EMC10 MPC1 NLGN4X NPY2R PM20D1 SGCD SKIC8 TIMP4 VEGFA XG

Column: JCB_202111137_TableS3.xlsx-AD16_EX527_Down_genes_GO_BP-Unnamed_103
Genes (15): BRK1 DHRS11 ESM1 FABP5 GLI2 ISLR LFNG LSM1 MCCC2 NEBL PCSK1 PLAUR PPARGC1B SELENBP1 SRSF5

Column: JCB_202111137_TableS3.xlsx-AD16_EX527_Down_genes_GO_BP-Unnamed_104
Genes (14): ACSL4 ADGRB1 ARHGAP6 BTD CCAR1 GPR173 HDAC1 PLA2G2A RNF125 SAT1 SGCB SPCS1 TLE3 WNK4

Column: JCB_202111137_TableS3.xlsx-AD16_EX527_Down_genes_GO_BP-Unnamed_105
Genes (13): AADAT ALPL ELOVL3 HEXIM1 LRRC4 MDFI NMB PFN2 PIGK PODN SEC11A SFRP4 SHOX2

Column: JCB_202111137_TableS3.xlsx-AD16_EX527_Down_genes_GO_BP-Unnamed_106
Genes (14): ACSL5 ATP1A2 COPS8 FARSB NFATC2 PBLD PISD RBX1 RUVBL1 SDC3 SGCE SORBS2 SSC5D WWC1

Column: JCB_202111137_TableS3.xlsx-AD16_EX527_Down_genes_GO_BP-Unnamed_107
Genes (14): AASDHPPT APBB1IP ENPEP ID4 IL17D LGALS12 PCCB POPDC3 PPM1B RNF122 TOB1 TRH UBE2A UCHL1

Column: JCB_202111137_TableS3.xlsx-AD16_EX527_Down_genes_GO_BP-Unnamed_108
Genes (13): BBS4 BPNT1 CHMP5 CRELD1 EYA2 FXYD5 HPR ID4 NRCAM PMP22 PPA2 SDC3 TANK

Column: JCB_202111137_TableS3.xlsx-AD16_EX527_Down_genes_GO_BP-Unnamed_109
Genes (12): ADAMTS12 DNAJB9 FABP4 GLDN IDUA LIPE MAPK8IP2 PITX2 PMP22 SCIN SKP1 SRSF5

Column: JCB_202111137_TableS3.xlsx-AD16_EX527_Down_genes_GO_BP-Unnamed_110
Genes (12): ANGPT4 ASH2L HIC1 HMOX1 HTRA3 LRP4 MXRA8 PAPSS1 PON2 SCIN SPTSSA USP13

Column: JCB_202111137_TableS3.xlsx-AD16_EX527_Down_genes_GO_BP-Unnamed_111
Genes (12): AAMP ASH2L CALM2 CHST7 CLU CSPG4 FST KREMEN1 LGALS12 PCOLCE2 PLAAT5 TINAGL1

Column: JCB_202111137_TableS3.xlsx-AD16_EX527_Down_genes_GO_BP-Unnamed_112
Genes (12): CHPF DEPTOR FBXW8 JAG1 LMO3 PCOLCE PNKD PTPRF RASSF2 SPARCL1 TGM2 THRSP

Column: JCB_202111137_TableS3.xlsx-AD16_EX527_Down_genes_GO_BP-Unnamed_113
Genes (12): APCDD1L ASPN CADM3 CALCRL CSAD FAIM ITIH1 PKP2 PYURF S100A11 SRCIN1 TBC1D10A

Column: JCB_202111137_TableS3.xlsx-AD16_EX527_Down_genes_GO_BP-Unnamed_114
Genes (12): B3GALNT1 BOC CDKN2A CERCAM CHRDL1 GABARAPL2 GPRASP1 ITIH5 NLGN4X NRCAM SDHAF3 TRIB1

Column: JCB_202111137_TableS3.xlsx-AD16_EX527_Down_genes_GO_BP-Unnamed_115
Genes (12): AZGP1 CILP CTNNAL1 ELOC GPT2 LFNG NFKBIA OMD PARP2 PNPLA2 TSPAN15 TWIST2

Column: JCB_202111137_TableS3.xlsx-AD16_EX527_Down_genes_GO_BP-Unnamed_116
Genes (11): ASPNAT CRLF1 ENC1 FBXL12 GLIPR2 MPC1 PAWR RGS18 TIAM2 TLE3 VEPH1

Column: JCB_202111137_TableS3.xlsx-AD16_EX527_Down_genes_GO_BP-Unnamed_117
Genes (10): ALAS1 BRK1 CD55 CTSF DDIT4L HECW2 MCCC2 MDFI MYPN PEG10

Column: JCB_202111137_TableS3.xlsx-AD16_EX527_Down_genes_GO_BP-Unnamed_118
Genes (10): ANGPT2 BTD CCAR1 EPB41L4B GOLM1 NMB PTPRF RASL11B USP11 WWC1

Column: JCB_202111137_TableS3.xlsx-AD16_EX527_Down_genes_GO_BP-Unnamed_119
Genes (9): AADAT CTSO EGR3 JAGN1 LIMCH1 PLIN1 PODN PPM1B SRCIN1

Column: JCB_202111137_TableS3.xlsx-AD16_EX527_Down_genes_GO_BP-Unnamed_120
Genes (9): BOC C4A CD99 CLEC11A EYA2 FARSB PLCXD1 PRDX3 SKP2

Column: JCB_202111137_TableS3.xlsx-AD16_EX527_Down_genes_GO_BP-Unnamed_121
Genes (8): AASDHPPT C1R MAPK8IP2 MGST1 NPR3 S100A10 S100B XG

Column: JCB_202111137_TableS3.xlsx-AD16_EX527_Down_genes_GO_BP-Unnamed_122
Genes (8): C1S EMX2 FGF7 GPX3 HIC1 HILPDA IRX3 PPA2

Column: JCB_202111137_TableS3.xlsx-AD16_EX527_Down_genes_GO_BP-Unnamed_123
Genes (8): CALM2 DLX5 IDUA MASP1 RFLNA SBDS SLC39A10 SOD3

Column: JCB_202111137_TableS3.xlsx-AD16_EX527_Down_genes_GO_BP-Unnamed_124
Genes (8): DEPTOR EFEMP1 HMGB1 KLB PAPSS1 PFN2 RBM5 TFPI2

Column: JCB_202111137_TableS3.xlsx-AD16_EX527_Down_genes_GO_BP-Unnamed_125
Genes (8): AKIRIN2 APCDD1L CCND2 CDKN2B CHST7 CPAMD8 PKDCC TF

Column: JCB_202111137_TableS3.xlsx-AD16_EX527_Down_genes_GO_BP-Unnamed_126
Genes (8): ANOS1 CHPF FZD4 GPRASP1 MGAT3 NDRG1 TM4SF20 TWIST2

Column: JCB_202111137_TableS3.xlsx-AD16_EX527_Down_genes_GO_BP-Unnamed_127
Genes (8): CLEC3B CNTFR CSAD DAPK2 GLIPR2 ID3 TSPAN15 USP53

Column: JCB_202111137_TableS3.xlsx-AD16_EX527_Down_genes_GO_BP-Unnamed_128
Genes (8): GDF7 HP1BP3 PRSS23 RGS18 RHOB SDHAF3 SMOC1 UNC5C

Column: JCB_202111137_TableS3.xlsx-AD16_EX527_Down_genes_GO_BP-Unnamed_129
Genes (8): CDKN2C DDIT4L DDX5 GPT2 HMCES KCNB1 SLC7A10 TCTA

Column: JCB_202111137_TableS3.xlsx-AD16_EX527_Down_genes_GO_BP-Unnamed_130
Genes (8): ADAMTS17 ASPNAT GSN H4C8 PLAT SERTAD1 STMN2 TMSB10

Column: JCB_202111137_TableS3.xlsx-AD16_EX527_Down_genes_GO_BP-Unnamed_131
Genes (8): COPS9 CXCL16 HP LEPR POLR2K SCRN2 SERPING1 SKIC8

Column: JCB_202111137_TableS3.xlsx-AD16_EX527_Down_genes_GO_BP-Unnamed_132
Genes (8): ABCG1 ADAMTSL1 AQP3 CFAP69 EAPP LSM1 POLR2G SEMA7A

Column: JCB_202111137_TableS3.xlsx-AD16_EX527_Down_genes_GO_BP-Unnamed_133
Genes (7): DHRS3 LBP MACROH2A2 MARCKSL1 POLR2A SEMA3G SLC7A6

Column: JCB_202111137_TableS3.xlsx-AD16_EX527_Down_genes_GO_BP-Unnamed_134
Genes (7): CLMN MAP2K6 MMD SAA1 SNAI1 TSPAN3 ZNF8

Column: JCB_202111137_TableS3.xlsx-AD16_EX527_Down_genes_GO_BP-Unnamed_135
Genes (7): EID1 FSTL1 H2AC6 RPL24 SDF4 TMSB4X TNFAIP6

Column: JCB_202111137_TableS3.xlsx-AD16_EX527_Down_genes_GO_BP-Unnamed_136
Genes (6): CMTM3 FCRLB HMGN3 NSDHL OCIAD1 SLC33A1

Column: JCB_202111137_TableS3.xlsx-AD16_EX527_Up_genes_GO_BP-Unnamed_10
Genes (5): CCN1 CTNNB1 EZR ICAM1 SFRP1

Column: JCB_202111137_TableS3.xlsx-AD16_EX527_Up_genes_GO_BP-Unnamed_11
Genes (5): CTNNB1 DAG1 EZR MTOR THBS1

Column: JCB_202111137_TableS3.xlsx-AD16_EX527_Up_genes_GO_BP-Unnamed_12
Genes (6): CTNNB1 DAG1 FLNA ICAM1 IQGAP1 PDGFRB

Column: JCB_202111137_TableS3.xlsx-AD16_EX527_Up_genes_GO_BP-Unnamed_13
Genes (6): DAG1 ICAM1 IQGAP1 IRS2 SLC9A1 THBS1

Column: JCB_202111137_TableS3.xlsx-AD16_EX527_Up_genes_GO_BP-Unnamed_14
Genes (7): CD44 ERBB2 ICAM1 IQGAP1 MTOR NR2F2 THBS1

Column: JCB_202111137_TableS3.xlsx-AD16_EX527_Up_genes_GO_BP-Unnamed_15
Genes (8): CDH5 ERBB2 FLNA IQGAP1 PDGFRB PPARGC1A SLC9A1 THBS1

Column: JCB_202111137_TableS3.xlsx-AD16_EX527_Up_genes_GO_BP-Unnamed_16
Genes (8): CD44 ERBB2 FLNA IRS2 ITGA3 MDK MYO5A THBS1

Column: JCB_202111137_TableS3.xlsx-AD16_EX527_Up_genes_GO_BP-Unnamed_17
Genes (11): ADAM17 CCN1 CD44 CD9 CDH5 ITGA3 MDK NTRK2 PLCG1 SLC9A1 THBS1

Column: JCB_202111137_TableS3.xlsx-AD16_EX527_Up_genes_GO_BP-Unnamed_18
Genes (10): ABHD2 CCN1 CD44 CDH13 FLCN FLNA MDK MIA3 PPARGC1A SRF

Column: JCB_202111137_TableS3.xlsx-AD16_EX527_Up_genes_GO_BP-Unnamed_19
Genes (13): ADAM17 BMP6 CCN1 CDH13 FLCN ITGA3 MDK MSN NEFL PTPRK SDCBP SLC9A1 SRF

Column: JCB_202111137_TableS3.xlsx-AD16_EX527_Up_genes_GO_BP-Unnamed_20
Genes (13): BCAR1 CD9 CDH13 DUSP3 FLCN IRS2 MDK MSN MYO5A NEO1 SLC9A1 SOCS5 SRF

Column: JCB_202111137_TableS3.xlsx-AD16_EX527_Up_genes_GO_BP-Unnamed_21
Genes (12): BCAR1 CDH5 DUSP3 MDK MSN MTOR NTRK2 PLCG1 PPARA PTPRK PTPRU SRF

Column: JCB_202111137_TableS3.xlsx-AD16_EX527_Up_genes_GO_BP-Unnamed_22
Genes (13): ADAM17 BCAR1 CDH5 FLNA MSN MTOR MYO5A NCOR1 NEO1 SDCBP SRF TGFBR1 TRPM4

Column: JCB_202111137_TableS3.xlsx-AD16_EX527_Up_genes_GO_BP-Unnamed_23
Genes (12): ACVR1 ADAM17 CD9 IRS1 IRS2 MTOR PDGFRB PPARA PTPRK SLC9A1 TGFBR1 TRPM4

Column: JCB_202111137_TableS3.xlsx-AD16_EX527_Up_genes_GO_BP-Unnamed_24
Genes (13): ACVR1 FLNA GSK3B IRS2 ITGA3 NEO1 NTRK2 PDGFRB PKD2 PTPRK SDCBP TGFBR1 TRIB3

Column: JCB_202111137_TableS3.xlsx-AD16_EX527_Up_genes_GO_BP-Unnamed_25
Genes (12): BMP6 CDH13 FLNA GBA1 INSR IRS2 MTOR NCOR1 NTRK2 PDGFRB PPP1R9B SLC9A1

Column: JCB_202111137_TableS3.xlsx-AD16_EX527_Up_genes_GO_BP-Unnamed_26
Genes (13): ENPP1 INHBB INSR IRS2 ITGA3 MTOR NTRK2 PPP1R9B SLC27A1 SLC9A1 STAT3 TGFBR1 TSC2

Column: JCB_202111137_TableS3.xlsx-AD16_EX527_Up_genes_GO_BP-Unnamed_27
Genes (14): CDH13 EGR1 ITGA3 LRRC32 MSN NEFL NTRK2 PDGFRB PPARGC1A PPP1R9B SDCBP SLC27A1 TGFBR1 TSC2

Column: JCB_202111137_TableS3.xlsx-AD16_EX527_Up_genes_GO_BP-Unnamed_28
Genes (14): BCAR1 CDH13 DAB2 IRS2 MAP1B MDK NEDD4 NEFL NOTCH2 PDGFC PDGFRB PDK4 SDCBP STAT3

Column: JCB_202111137_TableS3.xlsx-AD16_EX527_Up_genes_GO_BP-Unnamed_29
Genes (15): ABCA1 INHBA IRS2 MAP1B MDK MYO1C NEFL NR2F2 NTRK2 PDGFRB PLCG1 PTPRK RORA SRF STAT3

Column: JCB_202111137_TableS3.xlsx-AD16_EX527_Up_genes_GO_BP-Unnamed_30
Genes (15): ABCA1 BMPR1A GRB10 GSK3B INSR IRS1 IRS2 MSN MYO5A NEO1 NTRK2 PLCG1 PPARGC1A SELENON SRF

Column: JCB_202111137_TableS3.xlsx-AD16_EX527_Up_genes_GO_BP-Unnamed_31
Genes (17): AKR1C2 BCAR1 DAB2 GRB10 INSR LDLR MAP1B MEGF8 MSN MTOR NEFL NOTCH2 NTRK2 PLCG1 PPP1R9B TIMP3 TSC2

Column: JCB_202111137_TableS3.xlsx-AD16_EX527_Up_genes_GO_BP-Unnamed_32
Genes (16): BCAR1 CAD CAPN2 CD9 FKBP4 GSK3B INSR MAP1B MEGF8 MYO1C NEFL PDGFC PKD2 SKI TGFBR1 TSC2

Column: JCB_202111137_TableS3.xlsx-AD16_EX527_Up_genes_GO_BP-Unnamed_33
Genes (16): ABCA1 ABCA2 BMP6 CD9 GNAO1 GSK3B HMGB2 MAP1B MYO5A NCOR1 PDGFC PLCG1 PPP1R9B PTPRK SDCBP TSC2

Column: JCB_202111137_TableS3.xlsx-AD16_EX527_Up_genes_GO_BP-Unnamed_34
Genes (16): APLN BMPER CRYAB GRB10 GSK3B INHBA KIDINS220 LDLR MAP1B MIA3 PDGFC PDGFRB PLCG1 PTPRK STAT3 TCIRG1

Column: JCB_202111137_TableS3.xlsx-AD16_EX527_Up_genes_GO_BP-Unnamed_35
Genes (16): BMPER CA2 CAPN2 GRB10 IRS2 KIDINS220 MEGF8 MYO1C NEDD4 NEO1 NR2F2 PAM PKD2 PPP1R9B PTPRU TRPM4

Column: JCB_202111137_TableS3.xlsx-AD16_EX527_Up_genes_GO_BP-Unnamed_36
Genes (17): BCL2L1 FKBP4 GDF5 GRB10 GSK3B KIDINS220 MEGF8 MIA3 MTOR MYO5A NTRK2 PPARGC1A RBPJ SKI STAT3 TMEM38B UGCG

Column: JCB_202111137_TableS3.xlsx-AD16_EX527_Up_genes_GO_BP-Unnamed_37
Genes (15): ABCA2 ATP6V0A1 BMP6 GSK3B HMGB2 INSR IRS1 NEFL NR2F2 PAM PTPRU SETX TCIRG1 TGFBR1 TMEM38B

Column: JCB_202111137_TableS3.xlsx-AD16_EX527_Up_genes_GO_BP-Unnamed_38
Genes (16): ABHD2 ATP1A1 BMP6 BMPR1A CA2 GSK3B INHBB MINK1 MTOR MYO5A NEDD4 PKD2 SDCBP SREBF1 TRIB3 TSC2

Column: JCB_202111137_TableS3.xlsx-AD16_EX527_Up_genes_GO_BP-Unnamed_39
Genes (17): ATP2B1 BMP6 FN1 GDF15 GSK3B INHBB KIDINS220 MAP1B NCK2 NCOR2 PDGFC PDGFRB PPARA PPARGC1A RORA TGFBR1 TMEM38B

Column: JCB_202111137_TableS3.xlsx-AD16_EX527_Up_genes_GO_BP-Unnamed_40
Genes (18): ABL2 ATP1A1 BMP6 BMPER DAB2 EPHA2 FKBP4 HCN2 INHBA INHBB IRS2 LRRC32 MYO1C NOTCH2 SDCBP SETX SLC27A1 SREBF1

Column: JCB_202111137_TableS3.xlsx-AD16_EX527_Up_genes_GO_BP-Unnamed_41
Genes (17): ACACA BCR EGR1 GRB10 GSK3B INHBB KIDINS220 MAP4K4 NEDD4 NEFL NTRK2 PDGFRB PKD2 PPP1R9B RAB12 RBPJ SOCS5

Column: JCB_202111137_TableS3.xlsx-AD16_EX527_Up_genes_GO_BP-Unnamed_42
Genes (16): AKR1C1 BACE1 BMP6 FKBP4 GDF5 GNAO1 GNAQ GSK3B HMGB2 INSR IRS2 KDR NCOR1 PPARA SDC4 STAT3

Column: JCB_202111137_TableS3.xlsx-AD16_EX527_Up_genes_GO_BP-Unnamed_43
Genes (18): ADCY9 AKR1B1 ARID1B ATP6V0A1 ATP6V1H AXL BMP6 EMP2 GNAO1 INHBA INHBB LRRC32 NCOR1 NR2F2 NTRK2 PDGFC SETX TRPM4

Column: JCB_202111137_TableS3.xlsx-AD16_EX527_Up_genes_GO_BP-Unnamed_44
Genes (19): ABHD2 ARID1B ATP6V1B2 BMPER BMPR1A DLC1 INHBA INHBB INSR IRS1 KIDINS220 LAMA1 LPIN3 MINK1 NCOR2 NEDD4 SOCS5 UGCG ZBTB7A

Column: JCB_202111137_TableS3.xlsx-AD16_EX527_Up_genes_GO_BP-Unnamed_45
Genes (18): ATP6V0E2 DLC1 GDF5 GNAO1 GSK3B IRS1 LPIN2 NCK2 NR2F1 PIP5K1C PKM PPARA PPARGC1A PPP1R9B RORA SOCS5 TRIB3 TSC2

Column: JCB_202111137_TableS3.xlsx-AD16_EX527_Up_genes_GO_BP-Unnamed_46
Genes (17): ABCA2 AGL ATP6V1C1 BMP6 DAB2 ENPP1 FN1 IRS1 MTSS2 NOTCH2 PDGFC PLXNA3 SMARCA4 STAT3 THRA THRB TIMP3

Column: JCB_202111137_TableS3.xlsx-AD16_EX527_Up_genes_GO_BP-Unnamed_47
Genes (17): BMPER CRYAB EPHA2 FN1 INHBB LDLR MINK1 MT-CYB MTSS2 MYO5A NR0B1 NR2F2 PALLD PKD2 TIMP3 TRIB3 TUB

Column: JCB_202111137_TableS3.xlsx-AD16_EX527_Up_genes_GO_BP-Unnamed_48
Genes (17): BMPR1A CLASP1 FKBP4 GDF15 MAP1B MAP4K4 MBD2 MINK1 NCK2 NCOR1 NEDD4 NPC1 PPARA PPP1R9B PRKG1 SIRPA TRIB3

Column: JCB_202111137_TableS3.xlsx-AD16_EX527_Up_genes_GO_BP-Unnamed_49
Genes (18): ABCA1 ATP1B1 BCR CLASP1 DKK3 FN1 GBA1 GDF15 INHBA MMP15 MYH9 MYO1C NCK2 PKD2 PPARGC1A RBPJ SIRPA STAT3

Column: JCB_202111137_TableS3.xlsx-AD16_EX527_Up_genes_GO_BP-Unnamed_50
Genes (18): AXL CARMIL1 CD47 DAB2 DUSP15 ENPP1 EPHA2 EPHB2 FN1 GNAO1 INHBA KDR KIDINS220 MINK1 NR2F2 PLCG1 SELENON SREBF2

Column: JCB_202111137_TableS3.xlsx-AD16_EX527_Up_genes_GO_BP-Unnamed_51
Genes (18): ABCA2 ARID1B BMPR1A CD24 CELSR2 EPHA2 FN1 GBA1 GDF5 GDNF GRB10 IRS1 MAP1B MAP4K4 MYH9 SCAP SDC4 SLC27A1

Column: JCB_202111137_TableS3.xlsx-AD16_EX527_Up_genes_GO_BP-Unnamed_52
Genes (18): ABL2 APLN CARMIL1 EGR1 EPHA2 GPNMB IRS1 MAP4K4 ME1 MEGF8 MYLK MYO1C NEDD4 NFASC PPARGC1A RAP2B TRIB3 UGCG

Column: JCB_202111137_TableS3.xlsx-AD16_EX527_Up_genes_GO_BP-Unnamed_53
Genes (17): ABL2 DAB2 FRMD5 GDF15 GLI3 GNAQ MAP4K4 NCOA6 NR2F1 PAM PIP5K1C PLCG1 RALBP1 RORA SDC4 SKI TIMP3

Column: JCB_202111137_TableS3.xlsx-AD16_EX527_Up_genes_GO_BP-Unnamed_54
Genes (18): ABCA1 ADCY9 BCR CD24 CLASP1 DHCR24 GBA1 GNAO1 LAMA1 LPAR1 MEGF8 NEFL PLXND1 SDC4 THRB TRIB3 TRPM4 WDR1

Column: JCB_202111137_TableS3.xlsx-AD16_EX527_Up_genes_GO_BP-Unnamed_55
Genes (18): ABHD2 ABL2 AXL CD47 DLG5 EMP2 ENPP1 GDF15 IL16 MINK1 MYO5A NRP2 PDK4 RANBP9 SDC4 SELENON SKI TCIRG1

Column: JCB_202111137_TableS3.xlsx-AD16_EX527_Up_genes_GO_BP-Unnamed_56
Genes (18): BCL2L1 BCR CA2 CRYAB DUSP15 GLG1 HMGB2 LAMA1 MAP1B MET MYH9 NCK2 PLXNA3 PLXNA4 SDC4 SLC27A1 SLC3A2 VAV3

Column: JCB_202111137_TableS3.xlsx-AD16_EX527_Up_genes_GO_BP-Unnamed_57
Genes (18): AKR1C2 CAD CDC42BPB CELSR2 EGR1 EMP2 FN1 FUT8 GBA1 LAMB2 MYO1C PALLD PIP5K1C SDC4 SLC7A8 TMEM38B TRPM4 VAV3

Column: JCB_202111137_TableS3.xlsx-AD16_EX527_Up_genes_GO_BP-Unnamed_58
Genes (18): ABHD2 ARHGAP35 DLG5 EMP2 ENPP1 EPHA2 GNAQ GSK3B MECP2 NFASC NTN1 PLCG1 PRKG1 RAP2B RRAGD SLC16A3 SREBF1 ZFP36L2

Column: JCB_202111137_TableS3.xlsx-AD16_EX527_Up_genes_GO_BP-Unnamed_59
Genes (17): ADCY9 AUTS2 BMP6 CELSR2 CERS2 DDR2 GLG1 GRB10 MAP4K4 NEDD4 PLXNA3 PTPRM RAB12 SFRP5 SLC27A1 SLC7A5 STX3

Column: JCB_202111137_TableS3.xlsx-AD16_EX527_Up_genes_GO_BP-Unnamed_60
Genes (18): ABL2 BACE1 DLC1 EGR1 FUT8 GDNF INHBB LAMA1 MBD3 MBOAT7 MEGF8 NFASC PALLD PDK4 PLP2 PLXNA1 RORA TRIM32

Column: JCB_202111137_TableS3.xlsx-AD16_EX527_Up_genes_GO_BP-Unnamed_61
Genes (17): ABR AKR1C2 ALOX15B ATP1A1 AXL CDH4 CRYAB EPHB4 GNAQ MINK1 PKD1 PPARA PRKG1 SCG2 SKI STX3 VAV3

Column: JCB_202111137_TableS3.xlsx-AD16_EX527_Up_genes_GO_BP-Unnamed_62
Genes (17): ABR ADCY9 ATP2B1 CLASP1 CYGB DLC1 GLI3 HMGB2 LIMD1 LPAR1 LRRC32 MBD3 NCK2 PLXND1 SDC4 SETX UBASH3B

Column: JCB_202111137_TableS3.xlsx-AD16_EX527_Up_genes_GO_BP-Unnamed_63
Genes (16): ABCA2 ATP1B1 CAD FN1 HCN2 LAMA1 MYH9 NOTCH2 PDK4 PDXDC1 PLXND1 RANBP9 TRPM4 TRPM7 VAV3 WDR1

Column: JCB_202111137_TableS3.xlsx-AD16_EX527_Up_genes_GO_BP-Unnamed_64
Genes (16): ABHD2 AFDN CARMIL1 CLN6 DLG5 EPHA2 FAM20C MAP2K2 MECP2 NLGN2 NRP2 PIP5K1C PKD2 RORA TUB ZBTB7A

Column: JCB_202111137_TableS3.xlsx-AD16_EX527_Up_genes_GO_BP-Unnamed_65
Genes (18): ABCA1 APBA1 CAPN2 CELSR2 CRYAB DGKQ DLG5 EPHB2 FKBP4 GLG1 LPAR1 MAP4K4 MYO18A NCOR1 PCM1 PLXNA3 PLXNA4 SREBF2

Column: JCB_202111137_TableS3.xlsx-AD16_EX527_Up_genes_GO_BP-Unnamed_66
Genes (18): ABCA2 BCL2L1 DCX DOCK2 FUT8 INHBA LAMB2 MAP2K2 MET MINK1 NFASC PALLD PAM PLXNA3 PPFIA2 SETX SIRPA TIPE3

Column: JCB_202111137_TableS3.xlsx-AD16_EX527_Up_genes_GO_BP-Unnamed_67
Genes (19): AKR1C2 ARID1B C3 CAD CAP1 EPHB2 FN1 GSK3B KDR KIDINS220 LDLR MINK1 NTN1 PALLD PRKG1 STX3 SUN2 TRIO UTRN

Column: JCB_202111137_TableS3.xlsx-AD16_EX527_Up_genes_GO_BP-Unnamed_68
Genes (19): ALOX15B APLN BMP6 CD24 CELSR2 GDF5 GDNF GLI3 MACROH2A1 MYO18A NCK2 PIEZO1 PRKG1 PTPRM RRAGD SASH1 SIRPA UGCG ZFP36L2

Column: JCB_202111137_TableS3.xlsx-AD16_EX527_Up_genes_GO_BP-Unnamed_69
Genes (19): ABL2 CLASP1 DOCK2 FN1 GFRA1 GPNMB HTT IL17RA INHBB IRS1 MBD3 MINK1 NFASC NR2F1 PKN1 PLXNA1 PLXND1 PPM1L SHMT2

Column: JCB_202111137_TableS3.xlsx-AD16_EX527_Up_genes_GO_BP-Unnamed_70
Genes (19): ABL2 ARHGAP35 BCR CAP1 CAPN2 CD47 CDH4 CSNK1G2 EPHA2 MCTP1 MET NCK2 NRP2 SOCS5 STX3 THRB TIPE3 TRIB3 ZBTB7A

Column: JCB_202111137_TableS3.xlsx-AD16_EX527_Up_genes_GO_BP-Unnamed_71
Genes (19): ABCA2 ACTN1 AUTS2 AXL BCR DMPK FMNL3 FN1 GDF15 GDNF GLI3 LPAR1 MAP4K4 MINK1 MYH9 PLXNA4 PPARA SLC44A2 TCIRG1

Column: JCB_202111137_TableS3.xlsx-AD16_EX527_Up_genes_GO_BP-Unnamed_72
Genes (19): AXL CA2 CAMK1D CARMIL1 DUSP15 EPHA2 LAMB2 LDLR LIMD1 LRRC32 NCK2 PIP4K2A PKD1 PLXND1 PPIF RANBP9 SDC4 SIRPA TLN1

Column: JCB_202111137_TableS3.xlsx-AD16_EX527_Up_genes_GO_BP-Unnamed_73
Genes (20): ACSL3 ARHGAP35 CLASP1 DLC1 DSP ENPP1 FN1 FRMD5 ITPR1 KDR MAP2K2 MAP4K4 NOTCH2 NRP2 NTN1 SDC4 SHMT2 SREBF1 TRPM7 UNC5B

Column: JCB_202111137_TableS3.xlsx-AD16_EX527_Up_genes_GO_BP-Unnamed_74
Genes (20): CD24 CD47 CELSR2 EMP2 EPHA2 EPHB2 GNA12 LPCAT1 NLGN2 PAM PKD2 PLXNA4 PTPRM RAB12 SIRPA SLC27A1 SLC44A2 TESK2 TRIM32 VAV3

Column: JCB_202111137_TableS3.xlsx-AD16_EX527_Up_genes_GO_BP-Unnamed_75
Genes (20): ABR ACSL3 APBA1 ATP6V0A1 EGR1 GLI3 GNAO1 GPNMB KDR LAMB2 MAP4K4 MET NCOR1 NFASC PIP5K1C PLXNA1 RAP2B SIPA1 WDR1 WDR81

Column: JCB_202111137_TableS3.xlsx-AD16_EX527_Up_genes_GO_BP-Unnamed_76
Genes (20): ABL2 ARID1B ATP1B1 CAP1 CD24 CDH4 DDR2 DLG5 GNAQ INHBA NCOR2 NTN1 PDPR PPFIA2 RALBP1 SIRPA SLC25A12 STX3 TBCD TRIO

Column: JCB_202111137_TableS3.xlsx-AD16_EX527_Up_genes_GO_BP-Unnamed_77
Genes (19): ADCY9 ATP8B1 BCR CADM1 CNTNAP1 FMNL3 GDNF GLI3 GPNMB KDR KIDINS220 LAMA1 LPAR1 MAP2K2 PKM PTPRM SLC25A23 TCIRG1 TRIM25

Column: JCB_202111137_TableS3.xlsx-AD16_EX527_Up_genes_GO_BP-Unnamed_78
Genes (19): ABL2 AGL AXL CA2 CAMK1D CD24 CPT1A EPHB2 EPHB4 GDF5 PCDH7 PDK4 PDLIM5 PLXNA1 PLXND1 RANBP9 RERE SHANK1 TRIM8

Column: JCB_202111137_TableS3.xlsx-AD16_EX527_Up_genes_GO_BP-Unnamed_79
Genes (19): ACTN1 ARRDC3 ATP1A1 BCR BIN1 CDH4 DLC1 FAM20C GDNF GFRA1 GPNMB IRS1 MAP2K2 MATN2 MAVS NRP2 SDC4 SREBF1 STARD10

Column: JCB_202111137_TableS3.xlsx-AD16_EX527_Up_genes_GO_BP-Unnamed_80
Genes (19): ARHGAP35 ATP2B1 AXL CAMK1D CHI3L1 DOCK2 EMP2 EPHB2 LPAR1 NFIB NPC2 PLXNA4 RAB12 SDC4 SETX SLC11A2 TIMP3 TLN1 VAV3

Column: JCB_202111137_TableS3.xlsx-AD16_EX527_Up_genes_GO_BP-Unnamed_81
Genes (20): ACACA ATP8B1 AUTS2 BACE1 C3 CAD DSP EMP2 IRAK1 KIF5C LAMB2 MYLK PIP5K1C PLA2G12A RANBP9 RAP2B SASH1 SDC4 TRIB3 TRIO

Column: JCB_202111137_TableS3.xlsx-AD16_EX527_Up_genes_GO_BP-Unnamed_82
Genes (20): ABR AKR1C1 ATP6V0A1 CPT1A DDR2 DLG5 EMP2 GDF15 GDNF GM2A LRP5 MALT1 MAP2K2 MKLN1 NTN1 PKN1 RAP2B TRIM32 ZFP36L2 ZSWIM8

Column: JCB_202111137_TableS3.xlsx-AD16_EX527_Up_genes_GO_BP-Unnamed_83
Genes (20): ACTG1 ATP6V1H CAMK1D DDR2 DNAJC3 DUSP15 EPHB2 IGFBP3 LAMA1 NCOR2 NEDD4 PAFAH1B2 PKD1 PLEKHO1 PLXNA3 PTPRM RAB3B RAP2B UNC5B WDR1

Column: JCB_202111137_TableS3.xlsx-AD16_EX527_Up_genes_GO_BP-Unnamed_84
Genes (20): ATP6V1B2 DDR2 DLC1 EPHB4 GBA1 GFRA1 ITPR1 LRATD1 MECP2 MET PALLD PCM1 PKM PLXNA1 RORA SEL1L SH3RF2 SIPA1 SLC25A6 WASHC2C

Column: JCB_202111137_TableS3.xlsx-AD16_EX527_Up_genes_GO_BP-Unnamed_85
Genes (20): ATP1A1 ATP6V0E2 CDH4 CSRP1 DCX DLC1 ENPP1 FZD7 KCNS3 LAMA1 MAPKBP1 MET MYLK MYO18A NEU1 PRKG1 SELENON TBCD TRIO VAV3

Column: JCB_202111137_TableS3.xlsx-AD16_EX527_Up_genes_GO_BP-Unnamed_86
Genes (20): ARHGAP35 ATP1B1 ATP2B1 ATP6V1C1 BCL2L1 CLASP1 DOCK2 EPHB4 FLOT2 GDNF INSIG1 LPAR1 MTSS1 RERE SLC27A1 SLC44A2 STARD10 TBCD TRIO VAV3

Column: JCB_202111137_TableS3.xlsx-AD16_EX527_Up_genes_GO_BP-Unnamed_87
Genes (20): AFDN AKR1C2 ALOX15B ARHGAP35 AUTS2 CAMK1D CANT1 CD47 CNTNAP1 EGR1 HCN2 LDLRAP1 LPAR1 MATN2 NPC2 PDLIM1 PERP PIP5K1C RANBP9 SMARCA4

Column: JCB_202111137_TableS3.xlsx-AD16_EX527_Up_genes_GO_BP-Unnamed_88
Genes (20): ACACA AKR1B1 ARFGEF2 AUTS2 CERS2 CERT1 DLG5 GFRA1 GNAQ HTT IL17RA MAP2K2 MEGF10 MYH9 PDLIM5 PLA2G12A RANBP9 RRAGD SPON1 TRIM32

Column: JCB_202111137_TableS3.xlsx-AD16_EX527_Up_genes_GO_BP-Unnamed_89
Genes (20): A2M ABCC4 ACTN1 ADCY9 AKR1C1 ANKS1A ARHGAP35 CARMIL1 EPHB2 HTT LAMA3 LPIN3 MAP2K2 MCTP1 MLST8 PITPNM1 PLXNA3 SFRP5 TRIM32 UNC5B

Column: JCB_202111137_TableS3.xlsx-AD16_EX527_Up_genes_GO_BP-Unnamed_90
Genes (20): ABR ACSL3 ATP6V1H AUTS2 CAPN2 EPHB2 FRMD5 IL16 ITGA11 LPIN2 MECP2 MKLN1 MLST8 NANOS1 NEK6 PALLD PDK4 PLCD1 SASH1 SLC6A9

Column: JCB_202111137_TableS3.xlsx-AD16_EX527_Up_genes_GO_BP-Unnamed_91
Genes (20): ACTG1 APLN ATP6V1B2 CELSR2 DVL2 FAM20C FZD7 LIMD1 LPCAT1 NFIB PCM1 PKN1 PLCB3 PRKG1 SASH1 SLC1A5 SNX9 STAT6 TRIM32 UBASH3B

Column: JCB_202111137_TableS3.xlsx-AD16_EX527_Up_genes_GO_BP-Unnamed_92
Genes (19): ATP6V0E2 CLASP1 CRYAB DCX GLI3 IGFBP3 IRAK1 KIF5C MEF2A MKLN1 PHACTR2 PKN1 PLCD4 SHMT2 SLC15A4 SORT1 SYNGAP1 UNC5B WASHC2C

Column: JCB_202111137_TableS3.xlsx-AD16_EX527_Up_genes_GO_BP-Unnamed_93
Genes (20): ATP6V1C1 CD47 CSRP1 EIF4EBP2 GNA12 HIP1R IGFBP3 LIMK1 MALT1 MAVS NLGN2 PLIN2 PLXND1 RERE SETX SH3RF2 TMEM63A WDR1 ZBTB7A ZSWIM8

Column: JCB_202111137_TableS3.xlsx-AD16_EX527_Up_genes_GO_BP-Unnamed_94
Genes (20): ACVR1B APBA1 CAD CHI3L1 DCLK2 DYNC1H1 FKBP4 FZD7 MATN2 MECP2 MYH9 NRP2 NUAK1 PTPRS SH3RF2 SMARCA4 SOD2 STEAP3 TFCP2L1 ZNF106

Column: JCB_202111137_TableS3.xlsx-AD16_EX527_Up_genes_GO_BP-Unnamed_95
Genes (20): ABCC3 AKR1B1 CARMIL1 CERS2 CYP26B1 DGKQ GAPDH MAST2 MET MGAT5 NTNG2 PCM1 PKD1 PLEKHG5 PLXNA4 PPFIA2 RBPJ TBCD USO1 ZFP36L2

Column: JCB_202111137_TableS3.xlsx-AD16_EX527_Up_genes_GO_BP-Unnamed_96
Genes (20): ALDH1A1 CADM1 CNTNAP1 DCX DENND4C FRMD5 FZD7 GNAO1 LAMB2 LPIN3 MAGED2 MAST3 NEDD4 NFIB NTNG1 PCLO RALBP1 TIPE3 TRIO UBASH3B

Column: JCB_202111137_TableS3.xlsx-AD16_EX527_Up_genes_GO_BP-Unnamed_97
Genes (20): ACVR1B ARAP1 ARID1B CELSR2 HSPG2 IRAK1 JUND KCNMA1 KIF5C LPIN2 MAPKAPK2 NTN1 PDLIM5 RORA SUN2 TENM4 TRIM25 TRPM7 TUBA4A UTRN

Column: JCB_202111137_TableS3.xlsx-AD16_EX527_Up_genes_GO_BP-Unnamed_98
Genes (20): ABCA1 CACNB3 CARD9 CDC42BPB HTT MALT1 MYO10 NFASC NNAT NPAS2 PTGER2 PTPRM PTPRS RERE SIPA1L3 STAT6 TESK2 TRIM8 UGCG ZSWIM8

Column: JCB_202111137_TableS3.xlsx-AD16_EX527_Up_genes_GO_BP-Unnamed_99
Genes (20): ARHGEF10L ARRDC3 COL6A3 CPT1A ESRRA GDNF MAP3K5 MATN2 MAVS NR2F1 NTNG2 NUAK1 PLEKHO1 PLXNA1 PTPN3 SELENON SIPA1 SORT1 STX3 TPP1

Column: JCB_202111137_TableS3.xlsx-AD16_EX527_Up_genes_GO_BP-Unnamed_100
Genes (20): ARHGEF11 ATP1B1 BCL2L1 CAMK1D CERS2 CNTNAP1 COL14A1 CYTH3 DGKQ EIF2AK3 EIF4EBP2 FZD7 GLI3 GNG2 KCNJ2 NTNG1 PKD1 RAB3B SYNJ2 THRB

Column: JCB_202111137_TableS3.xlsx-AD16_EX527_Up_genes_GO_BP-Unnamed_101
Genes (20): AFDN AKR1C2 ALDH3A2 ANKS1A ARHGAP26 C3 FBLIM1 FBXO32 GFRA1 IRAK1 PDLIM5 PLXND1 SLC25A6 STOX1 TBCD TCIRG1 TENM4 UBASH3B WWP2 ZNF106

Column: JCB_202111137_TableS3.xlsx-AD16_EX527_Up_genes_GO_BP-Unnamed_102
Genes (19): CA2 CHD3 CNTNAP1 CRAT DACT1 DVL2 HTT KCNJ15 KCNS3 LRP5 MALT1 MEGF10 MTSS1 NANOS1 NRP2 RRAGD SCG2 THRA USO1

Column: JCB_202111137_TableS3.xlsx-AD16_EX527_Up_genes_GO_BP-Unnamed_103
Genes (19): DENND4C DMPK LAMA3 MBOAT7 MLST8 MYLK NR0B1 NUAK1 PDLIM5 PLXNA4 PTPRS RAB11FIP5 SFRP5 SHANK1 SYNGAP1 TAOK3 TBL1X TMEM38B TPCN1

Column: JCB_202111137_TableS3.xlsx-AD16_EX527_Up_genes_GO_BP-Unnamed_104
Genes (20): ACTN1 AKT3 APCDD1 BAIAP3 BIN1 DHCR7 DVL2 GDF11 HEG1 ITGA11 JUND LAMB2 MBD3 NPC1 NTNG2 SIPA1 SREBF1 THADA TRAF7 UNC119

Column: JCB_202111137_TableS3.xlsx-AD16_EX527_Up_genes_GO_BP-Unnamed_105
Genes (20): CAPN2 CYTH3 FADS1 FZD7 GIT1 GSDME LPAR1 MAP1A NFIB NTN1 NTNG1 PTGER2 RAB12 RRAD STK4 SYNGAP1 TAB3 TLN1 TNK2 TUB

Column: JCB_202111137_TableS3.xlsx-AD16_EX527_Up_genes_GO_BP-Unnamed_106
Genes (19): ABCA2 BACE1 C3 DSP ESRRA GDF11 HK2 HTT IFT172 IRAK1 KIF5C MAP2K2 MAP3K6 MEF2A MT-CYB MYO10 PTPRM SCN9A ST8SIA1

Column: JCB_202111137_TableS3.xlsx-AD16_EX527_Up_genes_GO_BP-Unnamed_107
Genes (20): AAK1 AHNAK ATP6V0A1 CDK5RAP2 GNG2 GSDME HK1 HTT LDLR LIMK1 MALT1 MBD2 MKLN1 MLST8 PLXNA1 SASH1 SNX9 SQLE STK4 ZSWIM8

Column: JCB_202111137_TableS3.xlsx-AD16_EX527_Up_genes_GO_BP-Unnamed_108
Genes (19): ACTG1 APLN CDH4 DVL2 FBXO32 FZD7 HUWE1 KCNK15 LARGE1 MAVS MEF2A MMP15 NCOR2 NUAK1 PKN1 PPIF SAMD14 STK4 ULK2

Column: JCB_202111137_TableS3.xlsx-AD16_EX527_Up_genes_GO_BP-Unnamed_109
Genes (19): ATP1B1 CERT1 CHI3L1 HIP1R HSPA8 IGFBP3 ITPR1 KLF11 LIMK1 PKD1 PKM SBF1 SCAP SHMT2 SYNGAP1 TBCD ULK1 UNC119 WASHC2C

Column: JCB_202111137_TableS3.xlsx-AD16_EX527_Up_genes_GO_BP-Unnamed_110
Genes (20): AFDN ATP1A1 CDC25B CNTNAP1 CSRP1 DCLK2 DGKQ DYNC1H1 EXPH5 FARP1 FASN GDF11 MAPKBP1 ME1 MT-CYB MT-ND4 SH3RF2 STK4 UBASH3B ZBTB7A

Column: JCB_202111137_TableS3.xlsx-AD16_EX527_Up_genes_GO_BP-Unnamed_111
Genes (20): ARAP1 ARNT2 ATP2B1 FKBP4 GAPDH GCN1 GLRB GSDME LSS MBD2 MEF2A MEGF10 MET MTSS1 PDLIM5 TIPE3 TP53BP2 TRPM7 ULK2 VPS18

Column: JCB_202111137_TableS3.xlsx-AD16_EX527_Up_genes_GO_BP-Unnamed_112
Genes (20): ACSL3 ACVR1B GPRC5C HACD2 HCN2 HEG1 KHK LAMA3 LIMK1 MAVS MMP15 PAM PCLO PDLIM1 PITPNM1 PREPL PTPRS SIPA1L3 TESK2 ULK1

Column: JCB_202111137_TableS3.xlsx-AD16_EX527_Up_genes_GO_BP-Unnamed_113
Genes (20): ACACA CDC42BPB CHI3L1 ERC1 FARP1 HTT ITGA11 MAPKAPK2 NCOA6 NTNG2 PLCD1 PTPRS RAB11FIP3 RBPJ SCAP SHANK1 ST3GAL2 SZT2 TUBA4A ULK2

Column: JCB_202111137_TableS3.xlsx-AD16_EX527_Up_genes_GO_BP-Unnamed_114
Genes (20): AKR1C1 ARAP1 BIN1 CARD9 CDC42SE2 DGKQ DHCR24 GDNF GNAO1 INPP4B LPAR1 ME1 MLST8 MTCL1 NTNG1 NTNG2 PLCB3 RIMS4 SZT2 ULK1

Column: JCB_202111137_TableS3.xlsx-AD16_EX527_Up_genes_GO_BP-Unnamed_115
Genes (20): AGPAT3 ARID1B ARNT2 ATP6V1H CAMK1D DVL2 FARP1 HIP1R MAP3K5 MINAR1 NTNG1 PAPPA PLCD4 RANBP9 RIMS3 SHANK1 SIPA1L3 TENM4 TIPE3 XPO1

Column: JCB_202111137_TableS3.xlsx-AD16_EX527_Up_genes_GO_BP-Unnamed_116
Genes (19): ARAP1 ARHGEF10L ATP6V1B2 DNAJC5 DVL2 DYNC1H1 EIF2AK3 FADS2 HEG1 KHK MAP1A MAP2K2 PLIN2 SCG2 SHANK1 STRIP1 SYNGAP1 TENM4 UGCG

Column: JCB_202111137_TableS3.xlsx-AD16_EX527_Up_genes_GO_BP-Unnamed_117
Genes (19): ARHGEF11 ATP6V0E2 BIN1 CADPS2 CDC14B EPHB2 GAPDH GDF11 KDSR MAPKAPK2 MT-CO1 MYLK NLGN2 NR2F1 SIRPA STOX1 STRIP1 SYNGAP1 SZT2

Column: JCB_202111137_TableS3.xlsx-AD16_EX527_Up_genes_GO_BP-Unnamed_118
Genes (19): ABL2 AKT3 ANKRD27 APBA1 ARHGAP26 ATP6V1C1 CARD9 CTNS DACT1 GDF11 GSDME MAP1A MINAR1 PCLO PLA2G15 SASH1 STARD10 TACC1 THRB

Column: JCB_202111137_TableS3.xlsx-AD16_EX527_Up_genes_GO_BP-Unnamed_119
Genes (19): ARHGAP35 BCR GSDME IFT172 MAP3K5 MAVS MTCL1 NPC2 PKN1 PLA2G4C PPFIA2 SH3PXD2B SHANK1 SLC11A2 SLC4A2 SMARCA4 TAOK3 TCIRG1 TRAF5

Column: JCB_202111137_TableS3.xlsx-AD16_EX527_Up_genes_GO_BP-Unnamed_120
Genes (19): ADH1B AKR1B1 AUTS2 AXL C3 CA2 CADM1 CDK5RAP2 CHI3L1 EIF2AK3 IGFBP3 KIF3B MAP1A PLA2G12A SLC40A1 TRAF7 TRAK1 TRIM22 XPO1

Column: JCB_202111137_TableS3.xlsx-AD16_EX527_Up_genes_GO_BP-Unnamed_121
Genes (19): ABCC4 ARHGAP22 CEP250 CPT1C DGKQ GOLGA4 IFT172 LPAR1 LPIN3 NNAT PCDH7 SAMD14 SH3RF2 SLC12A4 STK4 STOX1 TAB3 TMEM38B TRIM32

Column: JCB_202111137_TableS3.xlsx-AD16_EX527_Up_genes_GO_BP-Unnamed_122
Genes (19): A4GALT ABR ANKRD27 ARHGAP24 CDK5RAP2 DACT1 LPIN2 MAP3K6 MEF2A MET NNAT SASH1 SLC12A8 SLC6A9 SREBF1 TIPE3 TRAK2 TTC17 UTRN

Column: JCB_202111137_TableS3.xlsx-AD16_EX527_Up_genes_GO_BP-Unnamed_123
Genes (19): ANKRD27 DENND1A HEG1 LIMD1 LIMK1 LPCAT2 MET PIEZO1 RAB12 RAB29 SAMD14 SLC1A5 SLC31A1 SPDL1 SPG11 SQSTM1 STAT6 TAOK3 TRIO

Column: JCB_202111137_TableS3.xlsx-AD16_EX527_Up_genes_GO_BP-Unnamed_124
Genes (19): ABR ACVR1B BACE1 CERT1 DCLK2 DYNC1H1 GNA12 MAPKAPK2 MFHAS1 MICAL2 MYO10 MYO9B PPP1CC RAB29 SLC15A4 SLC39A14 SORT1 ST8SIA4 TRAF7

Column: JCB_202111137_TableS3.xlsx-AD16_EX527_Up_genes_GO_BP-Unnamed_125
Genes (18): ARHGEF12 ATP6V0A1 CARD9 CDC42BPB COL6A3 CPT1A EIF4EBP2 GBGT1 PPP1CC RFLNB SLC7A1 SMCR8 SOD2 TAB3 TFCP2L1 TMEM63A TUBA4A ULK2

Column: JCB_202111137_TableS3.xlsx-AD16_EX527_Up_genes_GO_BP-Unnamed_126
Genes (18): CDC14B COL14A1 CPNE7 GDNF LRRK1 MAP3K5 MAP3K6 NCOR2 PLEKHG5 RAB3B SIPA1L2 SLC11A2 SLC38A1 SPIRE1 STEAP3 TRIM25 ULK1 ZNF106

Column: JCB_202111137_TableS3.xlsx-AD16_EX527_Up_genes_GO_BP-Unnamed_127
Genes (18): ABCC3 ARHGAP20 ATP8B1 CAMK1D EIF2AK3 FARP1 FBLIM1 FNIP1 FZD7 INF2 KIF3B LRRC8A MGAT5 PKM SLC25A6 SQSTM1 STARD7 USO1
